Paper: PMC5329066
Source: Rummagene, which extracts columns of genes from supplementary tables. Genes are given as human symbols even where the study used another organism, and not in the table's order.

Column: main.nxml--Gene
Caption: for association with gene expression in whole blood in the study published in [1] (**Table 2**)  List of MS risk SNPs tested for association with gene expression in whole blood in this studyRPS6KB1ZMIZ1ZFP36L2HLADRB1CYP27B1CYP24A1
Genes (5): CYP24A1, CYP27B1, RPS6KB1, ZFP36L2, ZMIZ1
